Paper: PMC8037041
Source: Rummagene, which extracts columns of genes from supplementary tables. Genes are given as human symbols even where the study used another organism, and not in the table's order.

Column: ijms-22-03300.nxml--Proteins
Caption: Most protein components of yeast U1 snRNP are conserved in plants [77,78] (**Table 2**)  Homologues of critical proteins involved in the coupling regulation in plantsU1AU1CU1-70KU2AF65AtU2AF65bSpt5THOC1 (Hpr1)THOC2THOC3 (TEX1)THOC5THO5BTHOC6THOC7THO7B
Genes (8): SNRPA, THOC6, SNRPC, THOC7, SNRNP70, THOC5, U2AF2, THOC2
